Paper: PMC9068606
Source: Rummagene, which extracts columns of genes from supplementary tables. Genes are given as human symbols even where the study used another organism, and not in the table's order.

Column: main.nxml--Gene
Caption: = 11.4, FDR = 0.040 (Figure 2B)—when comparing COVID-19 asymptomatic individuals and gnomAD controls. **Table 1**  Qualifying variants in the top 5 significant genes in the asymptomatic cohortMASP1COLEC11COLEC10CFHR2CD55
Genes (5): COLEC10, CFHR2, CD55, COLEC11, MASP1

Column: mmc1.xls-supplementary_table4-Unnamed_1
Caption: Supplementary Table 4
Genes (43): C6, CD93, FCN2, VTN, FCN3, COLEC10, CSMD3, ELANE, CFHR2, CR2, MASP1, C8B, C3AR1, ITGAX, CLU, C1QB, C1QC, C7, CFHR5, C8G, CFI, C8A, C5AR1, C3, C4BPA, CFHR4, ITGB2, MBL2, FCN1, CD46, CD55, C1S, CR1, CSMD2, CFD, C9, VSIG4, COLEC11, C5, CFH, CSMD1, ITGAM, MASP2

Column: mmc3.xls-Table_S2-Table_S3_CS_genes
Caption: Supplementary Table 3
Genes (56): C2, CFHR4, VSIG4, C1R, C3, ITGB2, CFB, CSMD1, C1S, CLU, CD46, CFHR3, FCN2, CSMD3, ELANE, CR2, C9, C4A, CD55, C1QA, CFHR2, CR1, CFP, CFD, CSMD2, SERPING1, CFHR1, FCN3, CFI, C1QC, COLEC11, C8G, C7, FCN1, C5AR1, ITGAM, VTN, CD59, C8B, F2, CD93, C4BPB, C1QB, ITGAX, CFHR5, MASP1, CFH, C4BPA, MASP2, C3AR1, C4B, C8A, MBL2, C6, COLEC10, C5
